Source: Rummagene, which extracts columns of genes from supplementary tables. Genes are given as human symbols even where the study used another organism, and not in the table's order.

Genes (8): PDE6G, RGS16, FOS, MXD1, SOCS1, HBEGF, DDIT4, ATF3
Column: peerj-12-17532-s001.xlsx-Table_S1-Table_S1_List_of_primers_used_in_qRT-PCR_validation

Genes (41): CACNA1F, AREG, PTPN5, RASGRP2, TNXB, LAMC3, FGF10, CACNA1C, FOS, HSPA6, CACNA2D2, ITGA2B, DDIT3, FLT3, IL6, PLA2G4C, COL9A1, OSM, NTF4, G6PC2, ITGA9, IL3RA, GNG11, FLT4, CACNA1B, CHAD, CSF1R, SPP1, ITGB7, FGF21, FGF6, EFNA4, VEGFD, PRKCG, RASGRP4, NTF3, MAP3K14, HSPA1L, GADD45G, MAPK8IP2, DDIT4
Column: peerj-12-17532-s003.xlsx-Table_S3-Unnamed_1

Genes (210): UBE2D3, HSP90B1, MAP2K3, PLK1, UBE2S, POLD1, SRSF1, NOL8, NFKBIB, TSC2, TSC22D1, HRAS, ESPL1, MELK, RPL36, ATF1, RALB, RPS6KA3, DEF6, RIT1, EPS8L2, CDK5R1, ACTR3, E2F8, ORC2, PLA2G12A, ASF1B, PRDX4, DLGAP5, RACK1, PITPNC1, RACGAP1, BIRC5, PIDD1, ITPR2, POLA2, PAN2, ACACA, STEAP3, PFN1, PRKAR2A, PIN1, DRAM1, RPA2, AURKA, IP6K2, NCK1, PIK3R3, TPRKB, BARD1, PPP1CA, RNF19B, RFC2, MAPKAPK3, KIF13B, STAT2, SPC25, RFC1, PSIP1, BRCA1, SPAG5, CDKN3, PLK2, CCNB2, ATAD2, CCNK, FASTKD4, MAPKAP1, BTG1, RPL18, PA2G4, JPT1, TOB1, H2AJ, SHMT1, LYAR, MAP2K6, RNASEH2A, XPO1, POLD2, ITGB4, CSNK2B, RCHY1, CDKN2A, HDAC3, PAK4, PITX2, RAD51C, DUT, XRCC6, NCAPD2, IER5, PPP2R1B, SPHK1, CKS1B, WWP1, S100A10, TSPYL2, TP53, CCNG1, HELLS, EED, CTSF, NUP205, MAP3K7, CHEK2, TRAFD1, CTPS1, ANKRA2, STMN1, NUP107, DCTPP1, CDKN1A, HSPA4L, NUP153, NOD1, STAG1, RBBP7, RHBDF2, FOXO3, BAX, RPS6KA1, SERTAD3, CDC20, TUBG1, CENPE, NAP1L1, SESN1, EZH2, POLH, KLF4, FUCA1, CDC25A, RANBP1, RAD50, IRAG2, KIF18B, CTSD, NME1, PMM1, JAG2, SLC19A2, HEXIM1, MSH2, CENPM, PLCB1, CDKN2AIP, SMC4, RB1, CALR, BTG2, ECSIT, MLH1, CDK4, POM121, MMS22L, PDS5B, SLC3A2, HMGA1, HINT1, DDX39A, TRAF2, RPS12, ELP1, CFL1, DONSON, SFN, GADD45A, ARPC3, CDC25B, RPA3, IRAK1, FAM162A, RPA1, AKT1S1, XPC, RAD9A, CSRNP2, RAD51AP1, SPC24, HMMR, TBK1, EPHA2, TGFB1, NAA38, VAMP8, PLCG1, TACC3, ZFP36L1, SSRP1, GRK2, AK2, EI24, VAV3, PPP1R15A, TRA2B, HNRNPD, CLTC, DCXR, DSCC1, JUN, CSE1L, APAF1, BAK1, HUS1, ZW10, ABAT, TM7SF3, SMC6, DNMT1
Column: peerj-12-17532-s004.xlsx-Table_S4-Unnamed_1

Paper: PMC11172670
